Paper: PMC12867337
Gene lists read by software from the paper's tables and supplementary files (Rummagene). Names were converted to human gene symbols, whatever the organism studied; row order is not kept.

Column: Table1.xlsx-Stable5-Supplementary_Table_5_Top_100_genes_with_similar_expression_pattern_to_CDKN2AIPNL_gene_from_all_tumor_types_of_TCGA_datasets_by_GEPIA2
Genes (99): AK6, ALKBH4, ANAPC11, ATP5MC2, ATP5PO, ATXN10, BNIP1, BOD1, C12orf43, CAMLG, CCT7, CDK5, CLPP, COA1, COPS4, COPS6, COPS9, COQ5, COX7A2L, COX7C, CWC27, DIABLO, DNAJC8, DPH5, ELP6, EMC4, ERH, FKBP3, FUNDC1, GFM2, GPN3, GTF2H5, HAX1, HINT1, HPF1, IK, MATR3, MDP1, MRFAP1, MRFAP1L1, MRM2, MRPL20, MRPL22, MRPS11, MRPS14, MRPS23, MRPS33, MRPS7, NABP2, NDUFA13, NDUFA2, NDUFA8, NDUFAB1, NDUFAF2, NDUFB6, NDUFS3, NDUFS4, NEDD8, NFU1, NHP2, NTPCR, NUDCD2, OCIAD1, PAIP2, PARK7, PDZD11, PFDN1, POLR2G, POLR3K, PTCD2, RAD51C, RBX1, RPL26L1, SARNP, SKP1, SNAPC5, SNRNP25, SRP19, SRSF9, SSBP1, SUMO1, TAF7, TBCA, TIMM10, TMA7, TMEM203, TMEM9, TTC1, TXNL4A, UBE2D2, UBL5, UQCC6, VBP1, ZBED8L, ZCCHC10, ZCCHC17, ZDHHC4, ZMAT2, ZNHIT3

Column: Table1.xlsx-Stable7-Table_7_32_unique_interactors_from_BioGRID
Genes (31): AGR2, BCAR1, BCLAF1, BRD4, CBL, CCL3, CEBPB, CHAMP1, CTAG1A, CTAG1B, CUL7, HDLBP, IGF2BP2, KPNA1, MYC, MYCN, NCKAP5L, NTAQ1, OBSL1, PLEKHA8, PSRC1, PURA, RAF1, RBM3, RPL3, SEC16A, SPTB, TAF12, WAC, XRN2, ZNF574
